Paper: PMC10796298
Source: Rummagene, which extracts columns of genes from supplementary tables. Genes are given as human symbols even where the study used another organism, and not in the table's order.

Column: db230383.nxml-Table_1-Protein
Genes (10): ANTXR2, CD248, DNAJB9, EHMT2, HNRNPA2B1, HTRA1, MXRA8, NEGR1, RBP5, THBS2
